Source: Rummagene, which extracts columns of genes from supplementary tables. Genes are given as human symbols even where the study used another organism, and not in the table's order.

Genes (8): NAMPT, SIRT1, SIRT2, SIRT3, SIRT4, SIRT5, SIRT6, SIRT7
Column: oncotarget-06-10812.pdf-3-name

Paper: PMC4484421
